Paper: PMC8406267
Gene lists read by software from the paper's tables and supplementary files (Rummagene). Names were converted to human gene symbols, whatever the organism studied; row order is not kept.

Column: mbio.01247-21-st003.docx-0-Table_S3_-_Statistical_differences_between_mRNA_count_in_monocyte_subsets_from_healthy_donors_and_P_vivax-infected_patients_2
Genes (37): BCL2L1, AIP, TOMM34, SLC25A12, TIMM10B, COX10, SOD2, TIMM44, COX18, IMMP2L, SLC25A17, TOMM40, BAK1, SLC25A1, TIMM50, MSTO1, SLC25A13, BNIP3, PCTP, HSPD1, MIPEP, OPA1, MFN2, FIS1, SLC25A25, PDHA1, TOMM70, PKM, SLC25A37, SLC25A20, MFN1, HSP90AA1, AIFM2, TIMM17B, SOD1, TSPO, TP53
